Paper: PMC10251100
Gene lists read by software from the paper's tables and supplementary files (Rummagene). Names were converted to human gene symbols, whatever the organism studied; row order is not kept.

Column: tau-12-05-761.pdf-0-ROS1
Genes (19): NTRK3 EGFR CD74 CD274 NTRK1 BRAF PIK3CA RET PDCD1LG2 MET NRAS FGFR3 PDGFRA KRAS ALK FGFR2 NTRK2 ERBB2 FGFR1
